Paper: PMC2938586
Source: Rummagene, which extracts columns of genes from supplementary tables. Genes are given as human symbols even where the study used another organism, and not in the table's order.

Column: mmc3.xls-Sheet1-Gene_Name
Caption: Supplementary data 3Structures solved by SGC: details of construct sequence and protein purification schemes
Genes (258): CA8, CLK1, ACBD4, GLRX2, SOCS6, KLHL12, NQO2, CAMK2B, NHERF2, RGS18, MYNN, PTPN18, RNGTT, MPDZ, SPSB4, PTPN7, LNX2, HASPIN, GAPDHS, PDLIM2, HIBCH, RAC3, PHYH, MAGI1, RPS6KA1, RHPN2, AKR7A2, SPRED2, KAT2A, PTPRT, ECI2, RGS3, GMPR, BLVRA, PIM2, KDM4E, MAT1A, PHGDH, MAP3K10, RTN4IP1, DYRK2, STK16, UGDH, HPGD, RERG, SOCS4, PCCA, ZBTB33, CAMK2A, BDH2, GPX4, FASN, PTPN11, MAP3K5, TP53I3, FES, YWHAB, CLK3, SCRIB, RGS2, PTGR2, DIRAS2, CTBP2, MECR, PTPRK, DHRS1, OXCT1, TAX1BP3, MAPK11, GPX7, SLK, ACADSB, ME1, SNTB2, PTGR1, NHERF4, ALDH18A1, DVL2, HIBADH, RRAD, UXS1, DUSP16, GIPC2, PYCR1, GMDS, REM1, CAMK4, DAPK3, MMUT, ACSM2B, HSD11B1, RRAS2, HSD17B11, PDLIM7, HSD17B8, OXSM, PECR, SPSB1, MCAT, ADH4, GOT1, AKR7A3, MAGEA4, BAZ2B, CAMK2G, KAT2B, GAN, AASDHPPT, MAPK6, CSNK1G3, ACAD11, HMGCS1, HSD17B14, AGAP2, CAMK2D, GPX3, PAK4, ATAD2, ECH1, BRD9, ZBTB48, GPX5, DMPK, VRK3, GPX8, FDPS, RGS1, AKR1C4, DIRAS1, CBR3, PBRM1, YWHAG, EP300, PTPN3, PAK6, TWF2, PTPRG, RACGAP1, PTPRO, TXNRD3, ARHGAP15, DLG3, SYN3, CA6, ECHDC3, PTS, PTPRB, RRAS, MAP3K3, RECQL, BTBD6, NHERF1, PTPN5, PTPN14, PTPRN2, CREBBP, RGS6, PIM1, GGPS1, NANP, RGS8, PDLIM1, BMPR2, PTGR3, DHRS11, GPX1, DYRK1A, PTPRR, PAK5, ABL2, RHOU, RND1, PTPN9, ACAA1, SYNJ2BP, STK10, BRDT, SOCS2, ACBD5, AK1, PDLIM4, CA13, YWHAE, MAT2A, HSD17B10, ECHS1, GPD1L, CCNT2, HPD, PTPN22, PRDX4, RGS7, ACBD7, RHOB, KCNAB2, HMGCS2, PTPRJ, CAMK1G, TAF1L, VRK2, SPSB2, HSD17B4, MAP2K6, GRIP1, MDH2, ADA, GLYR1, KLHL7, FH, KDM5C, TXNRD1, RHOD, KDM4A, TTK, AK5, PDZK1, CRYL1, RGS17, PDLIM5, MDP1, PICK1, ACADS, TAMALIN, GPX2, STK26, DLG2, GLRX5, PTPRE, CSNK1G2, RGS16, PTPN4, HAO1, BRD3, CRYZ, PGD, CAMK1D, HTD2, HDHD2, AK2, GEM, KLHL11, NEK2, YWHAH, MAST4, LNX1, PHYHD1, SPR, ACVR1, ACADVL, RGS10, CSNK1G1, BACH1, ALDH7A1, RGS14, PRKCG, BRD4, YWHAQ, NMRAL1
